Paper: PMC10711358
Source: Rummagene, which extracts columns of genes from supplementary tables. Genes are given as human symbols even where the study used another organism, and not in the table's order.

Column: uxad068_suppl_supplementary_tables.docx-2-Gene_target
Caption: markers including: CD8, CD14, CD19, CD161, CCR6, and TCRVα7.2 (full details are described in **Supplementary Table S1**)  Click here for additional data file
Genes (31): IL12RB2 IL12RB1 IL13RA1 CD8A B2M IL1R1 IL15RA DPP4 ICAM1 CD58 IL6R IL4R IL17RC IL23R CD4 ICOS TGFBR2 KLRB1 TIGIT IFNGR1 PPIA IL2RA IL17RA IL9R CTLA4 IL7R CD8B IL18R1 IL21R IL36R PDCD1

Column: uxad068_suppl_supplementary_tables.docx-2-Gene_target_1
Caption: markers including: CD8, CD14, CD19, CD161, CCR6, and TCRVα7.2 (full details are described in **Supplementary Table S1**)  Click here for additional data file
Genes (32): STAT5A CCR4 TYK2 GATA3 TCF7 ITGAE EOMES CXCR6 ZNF683 CCR6 CXCR3 FAS STAT3 JAK2 ZBTB16 MCAM FOXP3 TBX21 CCR9 IRF4 RORA CCR7 MAF PRDM1 S1PR1 RORC RUNX1 BCL11B CXCR4 AHR HIF1A CCR5

Column: uxad068_suppl_supplementary_tables.docx-2-Gene_target_2
Caption: markers including: CD8, CD14, CD19, CD161, CCR6, and TCRVα7.2 (full details are described in **Supplementary Table S1**)  Click here for additional data file
Genes (32): IL26 HOPX IL21 IL25 GZMA CTSL IL17D CCL20 IL4 TGFB1 IL17C IL17F CD7 PRF1 IL13 CD5L IL22 GPR65 IL10 APOD SOCS3 GZMB IL17A IL2 CSF2 ABCB1 IL9 LTA TNF IFNG ZBTB32 IL17B

Column: uxad068_suppl_supplementary_tables.docx-3-Gene_target
Caption: markers including: CD8, CD14, CD19, CD161, CCR6, and TCRVα7.2 (full details are described in **Supplementary Table S1**)  Click here for additional data file
Genes (29): ICOS RORA IL17F IL9 IL12RB2 MAF HOPX IFNGR1 ZBTB16 PDCD1 KLRB1 CTLA4 ITGAE CCR6 CXCR4 IL2RA IL17A S1PR1 GZMB CXCR6 CD58 CTSL MCAM IL26 ICAM1 IL1R1 RORC IL23R CCL20
